Gene lists read by software from the paper's tables and supplementary files (Rummagene). Names were converted to human gene symbols, whatever the organism studied; row order is not kept.

Genes (19): FAU HTR1E PSMD1 RPS13 RPS15 RPS16 RPS17 RPS18 RPS19 RPS20 RPS21 RPS23 RPS24 RPS25 RPS26 RPS27 RPS28 RPS29 RPS5
Column: PBI-23-5129-s001.xlsx-Supplemental_Table_Index-Table

Paper: PMC12576458
